Paper: PMC10083368 (part 3 of 6)
Source: Rummagene, which extracts columns of genes from supplementary tables. Genes are given as human symbols even where the study used another organism, and not in the table's order.

Column: Table_7.xlsx-Sheet_1-Gene_name
Caption: patients versus their counterparts in remission, we identified 2,373 DEGs ( Figure 4A ; **Supplementary Table 7**)  Differentially expressed genes resulted from the comparison of the whole blood transcriptome of active AAV patients versus AAV patients in remission  Click here for additional data file
Genes (2031): AAMDC, ABCA7, ABCB1, ABCF2, ABHD14B, ABHD6, ABI2, ABL1, ABTB1, ACADM, ACADS, ACADSB, ACAP1, ACCS, ACHE, ACKR1, ACKR3, ACOT4, ACP5, ACRBP, ACTN4, ACVR1, ACVR2B, ADAM23, ADAMTS1, ADAP1, ADCK1, ADCK5, ADCY9, ADGRE3, ADGRG3, ADISSP, ADO, ADRB2, AFAP1L2, AFG2A, AGAP9, AGK, AGPAT2, AGTRAP, AHDC1, AHSP, AIF1, AIRIM, AK1, AK3, AKAP1, AKAP7, AKAP9, AKR1A1, AKR1B1, AKT3, ALAS2, ALDH16A1, ALDH4A1, ALG13, ALKBH7, ALPK3, AMDHD2, ANAPC11, ANKRD22, ANKRD49, ANKS3, ANO10, ANTKMT, ANXA1, AP2M1, AP2S1, AP5B1, APOM, APOO, APRT, AQP1, AQP10, AQP3, ARF3, ARFGAP1, ARFRP1, ARHGAP17, ARHGAP32, ARHGEF18, ARHGEF3, ARID1B, ARL2, ARL6IP4, ARLN, ARMC6, ARMCX2, ARMCX5, ARMH1, ARPC1A, ARPC1B, ARPC3, ARPC4, ARRB1, ARRDC1, ARRDC4, ARSA, ARSK, ARV1, ASCL2, ASL, ASPRV1, ATAD3A, ATG4B, ATG7, ATMIN, ATOX1, ATP5F1A, ATP5F1B, ATP5F1D, ATP5F1E, ATP5MC1, ATP5MC2, ATP5MC3, ATP5ME, ATP5MF, ATP5MK, ATP5PD, ATP5PO, ATP6V0B, ATP6V0D1, ATP6V0E1, ATP6V1D, ATP6V1G1, ATRAID, ATRIP, ATRN, ATXN2, ATXN2L, AUH, AURKAIP1, AVPI1, AXIN2, AZU1, B3GALT4, B3GAT3, B4GALT7, B9D2, BABAM1, BABAM2, BACH2, BAD, BAG1, BAG3, BAK1, BATF, BAX, BBLN, BBS2, BCAM, BCAP31, BCKDK, BCL2L1, BCL2L12, BCL9L, BCOR, BECN1, BEX4, BGLAP, BHLHE40, BICD1, BICDL1, BICRA, BIK, BIRC3, BIVM, BLOC1S1, BLVRA, BLVRB, BMAL1, BMP8B, BOD1, BOLA1, BOP1, BORA, BPGM, BPI, BPTF, BRD1, BRI3, BRICD5, BRIX1, BRK1, BRMS1, BRPF1, BSG, BST2, BTAF1, BTN2A1, BTN2A2, BTNL9, C11orf68, C12orf57, C16orf86, C17orf100, C19orf25, C19orf38, C19orf53, C1QTNF12, C1orf122, C4orf33, C5AR2, C5orf58, C8G, C8orf76, CA1, CA5B, CABP4, CACFD1, CADM1, CAMK2D, CAMP, CAMSAP1, CANT1, CAPG, CAPN12, CAPS, CARHSP1, CARMIL1, CATSPER1, CATSPER2, CBLB, CBX4, CCDC102A, CCDC112, CCDC124, CCDC125, CCDC14, CCDC146, CCDC167, CCDC191, CCDC25, CCDC28B, CCDC43, CCDC50, CCDC57, CCDC59, CCDC66, CCDC77, CCDC82, CCDC85B, CCDC88A, CCDC88B, CCDC91, CCL23, CCND3, CCNDBP1, CCR4, CCS, CCZ1B, CD14, CD28, CD320, CD38, CD3D, CD59, CD63, CDA, CDC34, CDHR3, CDIPT, CDKN1A, CEACAM3, CEBPE, CELSR1, CENPC, CENPM, CENPW, CENPX, CEP126, CEP128, CEP290, CEP57, CEP70, CEP95, CERKL, CERS4, CFAP20, CFAP36, CFP, CHCHD1, CHCHD2, CHCHD3, CHCHD5, CHD4, CHERP, CHI3L1, CHID1, CHLSN, CHMP1A, CHN1, CHRNA10, CHRNE, CHST2, CIAO2B, CIAO3, CIB1, CINP, CIRBP, CISD3, CITED2, CITED4, CLC, CLCC1, CLDND2, CLEC2L, CLEC5A, CLIC5, CLNS1A, CLOCK, CLSTN1, CLTB, CMIP, CMTM2, CMTM5, CNIH2, CNIH3, CNNM4, CNOT2, CNPPD1, CNPY2, CNPY3, CNTD1, CNTRL, COA3, COA8, COIL, COL5A3, COL6A1, COL9A3, COMMD1, COMMD3, COMMD4, COMTD1, COPE, COPS9, COPZ1, COPZ2, COQ8B, CORO7, COX14, COX15, COX4I1, COX5B, COX6A1, COX6B1, COX7A2, COX7C, COX8A, COXFA4, CPED1, CPLANE2, CPNE1, CPSF6, CPT1A, CR1L, CRAMP1, CREB3, CREBZF, CRIM1, CRIP1, CRIPT, CRY1, CRYZ, CSKMT, CSNK2B, CSPP1, CSTA, CTDSP1, CTLA4, CTRC, CTSD, CTSE, CTSG, CTSO, CTU1, CUEDC2, CUTA, CWC22, CWC27, CX3CR1, CXCR1, CXCR6, CXXC5, CYB561D2, CYB5R5, CYBA, CYBC1, CYC1, CYP2D7, CYP4F12, CYSTM1, CYTH3, CYTH4, D2HGDH, DAD1, DAPK3, DBF4, DCAF1, DCAF12, DCAF17, DCAF4, DCTN3, DCTPP1, DCXR, DDAH2, DDHD1, DDTL, DDX10, DDX42, DDX49, DDX5, DDX54, DDX55, DDX56, DEF8, DEFA3, DEFA4, DENND10, DENND11, DFFB, DGAT1, DGCR6L, DGKE, DHFR2, DHRS12, DHRS4L2, DHX38, DIMT1, DLG5, DMTF1, DMTN, DNAAF5, DNAH10, DNAJB2, DNAJC11, DNAJC14, DNAJC2, DNAJC21, DNAJC24, DNAJC4, DNMBP, DNMT1, DNPEP, DOCK9, DPCD, DPEP2, DPM2, DPM3, DPP4, DRC1, DRC12, DRC2, DRC3, DRG1, DRICH1, DROSHA, DTX2, DTX4, DTYMK, DUS2, DUS4L, DUSP14, DUSP18, DUSP2, DUSP23, DUSP6, DYNC2I1, DYNC2I2, DYNLT1, DYRK2, DYSF, E2F2, EBAG9, EBF4, EBP, EBPL, ECHS1, ECI1, ECSIT, EDAR, EDC3, EEF1AKMT4, EIF1, EIF2A, EIF2B3, EIF3A, EIF3J, EIF4A2, EIF5A, EIF5B, EIF6, EIPR1, ELMO3, ELOB, ELOF1, EMC3, EMC9, EMG1, EMID1, EMP3, ENDOG, ENKUR, ENO1, ENPP5, ENSA, ENTPD2, EOMES, EP400, EPB41L2, EPB42, EPS8, ERCC6L2, ERGIC3, ERI3, ERVK3-1, ESF1, ETAA1, ETFB, ETFRF1, ETHE1, ETV7, EVA1B, EXD3, EXOC3, EXOC3L1, EXOSC4, F11R, F12, FAAP20, FAH, FAIM, FAM133B, FAM161B, FAM171A1, FAM174C, FAM229A, FAM234A, FAM50A, FAM89B, FASLG, FASTK, FAU, FBF1, FBXL14, FBXL15, FBXL16, FBXL8, FBXO2, FBXW8, FCGR1A, FCGR2C, FCGRT, FCMR, FCRL3, FDXR, FECH, FFAR2, FGD3, FGFRL1, FHIP1B, FHL2, FHL3, FICD, FIP1L1, FIS1, FITM1, FKBP1A, FKBP1B, FKBP8, FKTN, FLI1, FLOT2, FLT3LG, FLT4, FNBP4, FOLR3, FOXK1, FOXO1, FPR1, FPR3, FSTL3, FTL, FUBP1, FUBP3, FUNDC2, FUT7, FUT8, FUZ, FXYD6, FYCO1, FZD1, GABARAP, GABARAPL2, GADD45G, GALK1, GALK2, GALNT11, GAPDH, GATA1, GATA2, GATA3, GATM, GCA, GCAT, GCSAM, GEMIN5, GEMIN7, GEN1, GET1, GFI1B, GFM1, GFUS, GGA1, GGT5, GHDC, GHRL, GIMAP4, GIMAP5, GIMAP7, GLCE, GLIPR2, GLRX5, GLYCTK, GM2A, GMFG, GMPPA, GMPR, GNA15, GNB1L, GNE, GNGT2, GNL3, GNLY, GNPNAT1, GOLGA2, GOLGA4, GOLGA7B, GOLM1, GON7, GORASP2, GP9, GPA33, GPAA1, GPALPP1, GPATCH11, GPI, GPM6B, GPR108, GPR137B, GPR146, GPR171, GPRASP1, GPS1, GPSM3, GPX1, GPX3, GREP1, GSDMD, GSE1, GSN, GSPT2, GSTO1, GSTO2, GSTP1, GTF2A2, GTF3C5, GUK1, GYPB, GYPC, GZMA, GZMM, H1-10, H1-2, H2AC20, H2AC8, H2AJ, H2AZ1, H2AZ2, H4C8, HAAO, HABP4, HACD3, HACL2, HAGHL, HBA2, HBB, HBD, HBG2, HBM, HBQ1, HBZ, HCFC1R1, HCST, HDAC10, HDAC11, HDHD3, HEATR1, HEATR6, HEG1, HGD, HIBADH, HIGD1A, HIGD2A, HINT1, HIVEP3, HLA-A, HLA-B, HLA-DOA, HLA-F, HLCS, HMBS, HMGCL, HMGN3, HMGN5, HNMT, HNRNPA1L3, HNRNPDL, HNRNPH1, HNRNPR, HOOK1, HOXB2, HOXC4, HP, HPD, HPS1, HRAS, HSBP1, HSCB, HSD17B10, HSD17B11, HSD17B8, HSD3B7, HSF2, HSF4, HSPA9, HSPBP1, HSPE1, HTATSF1, HYAL3, HYOU1, HYPK, IBA57, ICA1L, ICAM2, ICE2, IDH3A, IER2, IER5, IFI27, IFI27L2, IFI35, IFIT1B, IFITM2, IFT54, IFT57, IFT74, IGF2BP2, IGFBP3, IGFBP6, IL17RB, IL1RN, IL23A, IL27, IL2RA, IL2RB, IL7R, IMPA2, IMPDH1, INAFM1, INCA1, INCENP, ING1, INKA1, INO80C, INPP4B, INPP5E, INPP5F, INPP5K, INTS1, INTS13, INTS6L, IRAG1, IRF3, IRF4, IRF8, ISCA2, ISG20, ISYNA1, ITGAD, ITGAE, ITGB1, ITK, ITLN1, ITPA, ITPR3, IZUMO4, JAGN1, JAK3, JAKMIP2, JAML, JOSD2, JPT1, JSRP1, JTB, JUN, KALRN, KAT6B, KCNA3, KCNH2, KCNK7, KCNMA1, KCTD18, KDM2B, KDM4C, KEL, KGD4, KIF16B, KIF20B, KIF3A, KLC3, KLF1, KLF10, KLF2, KLF4, KLHDC8A, KLHDC8B, KLHL22, KRIT1, KRT1, KRT10, KY, L3MBTL3, LACTB2, LAG3, LAGE3, LAMTOR1, LAMTOR2, LAMTOR4, LAMTOR5, LAPTM5, LARP7, LAX1, LCAT, LCMT1, LDHB, LDLRAD3, LEF1, LEO1, LGALS1, LGALS3, LGALS8, LGALS9, LGALS9C, LHPP, LILRA5, LIMA1, LIMD2, LIN52, LIPA, LLGL1, LMAN1, LMBR1L, LMF1, LMO7, LOC102724971, LRCH1, LRG1, LRP3, LRR1, LRRC28, LRRC37B, LRRC61, LRRC75B, LSM1, LSM10, LSM2, LSM5, LST1, LTB, LTBP2, LTC4S, LTF, LTV1, LUC7L3, LY6G5C, LYL1, LYPLA2, LYRM9, LYSET, LYSMD1, LZTS3, M6PR, MACF1, MAD2L2, MADCAM1, MAF, MAFB, MAGEE1, MAGEF1, MAGEH1, MAGIX, MAK16, MAN1C1, MAP1LC3A, MAP2K2, MAP2K3, MAP3K11, MAP3K4, MAP3K7, MAPK11, MAPK6, MAPKAPK5, MAT2A, MAZ, MBD2, MBD3, MBIP, MBNL2, MBTPS1, MC1R, MCEMP1, MCM2, MCM8, MCRIP1, MCRIP2, MCTS1, MDH1, MDN1, MED31, MEF2C, MEI1, MEOX1, METRN, METTL14, METTL26, MFSD6, MGMT, MICALL2, MICOS10, MICOS13, MIEN1, MIGA2, MIIP, MIMS2, MISP3, MLLT10, MMAB, MMADHC, MMP14, MMP25, MNAT1, MOB1B, MOB2, MPHOSPH10, MPND, MPST, MPZL3, MRAS, MRC2, MRFAP1L1, MRI1, MRPL12, MRPL14, MRPL2, MRPL21, MRPL23, MRPL27, MRPL28, MRPL3, MRPL32, MRPL33, MRPL41, MRPL47, MRPL51, MRPL52, MRPL54, MRPL55, MRPS12, MRPS18C, MS4A14, MSANTD2, MSRA, MSRB1, MSRB2, MT-ATP8, MT-ND4L, MT1E, MT1F, MT1X, MT2A, MTA1, MTCL2, MTHFS, MTMR14, MTMR2, MTO1, MTR, MTRR, MTSS1, MUC1, MVB12A, MVD, MVP, MXD3, MYC, MYEF2, MYG1, MYL4, MYL6, MYL9, MYO18A, MYO1G, MZT2A, MZT2B, N4BP2L1, NAA10, NAA25, NAA38, NAALADL1, NACA, NAGK, NAPRT, NARF, NAT14, NAXE, NBPF12, NBPF15, NBPF8, NBPF9, NCAPD3, NCAPH2, NCF1, NCF4, NCK1, NCK2, NCLN, NDUFA1, NDUFA11, NDUFA13, NDUFA2, NDUFA9, NDUFAB1, NDUFAF1, NDUFAF3, NDUFAF8, NDUFB1, NDUFB11, NDUFB2, NDUFB6, NDUFB8, NDUFB9, NDUFC2, NDUFS3, NDUFS4, NDUFS5, NDUFV1, NECAB2, NECTIN2, NEDD4L, NEDD8, NELL2, NEMF, NENF, NEO1, NET1, NFAM1, NFATC2, NFATC3, NFE2, NFKBIL1, NFYB, NGRN, NICOL1, NID1, NIPA1, NKG7, NLGN2, NLN, NLRC3, NLRC4, NLRX1, NMB, NME3, NME4, NOAZFP, NOCT, NOL12, NOLC1, NOM1, NOP14, NOP58, NOSIP, NPC2, NPDC1, NPEPL1, NPIPA5, NPIPB11, NPIPB3, NPIPB4, NPIPB5, NPM3, NQO2, NR1H2, NR1H3, NR2C1, NR3C2, NR4A1, NR6A1, NRBP2, NRDC, NRL, NRM, NSA2, NSMCE1, NSMCE3, NSRP1, NSUN5, NSUN6, NT5E, NT5M, NTHL1, NTMT1, NTNG2, NUBP2, NUDT1, NUDT14, NUDT15, NUDT16L1, NUDT18, NUDT2, NUDT9, NUMA1, NUMBL, NUP214, NUP35, NUP54, OAZ1, ODAD3, ODR4, OMA1, OPRL1, OR2W3, ORAI3, ORM2, ORMDL1, ORMDL2, OSBP2, OSBPL3, OSER1, OSGIN1, OTUB1, OXCT1, OXLD1, P2RY10, PABPC1, PABPC3, PADI2, PAIP1, PAK1IP1, PALLD, PAM16, PAQR7, PARD6A, PARK7, PARL, PARP1, PARP10, PATJ, PAXIP1, PAXX, PCBP1, PCGF5, PCMT1, PCSK1N, PCSK5, PCYT2, PDCD4, PDCD7, PDE1B, PDE8A, PDIA6, PDK3, PDK4, PDRG1, PDS5B, PDXDC1, PDXK, PDZK1IP1, PET100, PEX1, PEX11B, PEX16, PEX6, PFDN4, PFKFB4, PGAP2, PGAP3, PGBD2, PGGHG, PGLS, PGLYRP1, PGM5, PGP, PHAX, PHF3, PHKG2, PHLDA3, PHOSPHO1, PHPT1, PHRF1, PI3, PIAS3, PIDD1, PIGBOS1, PIGQ, PIK3R1, PIN1, PIP5K1A, PJA1, PKD1, PKIA, PLAAT3, PLAAT4, PLCL1, PLEK2, PLEKHA5, PLEKHA7, PLEKHJ1, PLEKHO2, PLGRKT, PLIN5, PLXNB1, PMEPA1, PMF1, PMM1, PMS1, PMS2, PMVK, PNISR, PNMA1, PNN, POLA2, POLD4, POLE4, POLL, POLR1H, POLR2F, POLR2G, POLR2I, POLR2J, POLR2J3, POLR2L, POLR3E, POMC, POMP, POMZP3, POU2F2, PPA2, PPAN, PPARGC1B, PPCDC, PPID, PPIE, PPIG, PPIL2, PPIL4, PPIP5K1, PPM1D, PPM1F, PPOX, PPP1R7, PPP2R1A, PPP2R3C, PPP2R5B, PPP3R1, PPP4C, PPWD1, PRADC1, PRAF2, PRAG1, PRDM8, PRDX2, PRDX5, PRDX6, PRELID1, PRKAG2, PRKCA, PRKCH, PRKX, PRMT6, PRNP, PROC, PROSER1, PROSER3, PRPF38B, PRPF39, PRPF40A, PRR12, PRR13, PRR5, PRR7, PRRT4, PRSS36, PRSS57, PSD, PSENEN, PSIP1, PSMA1, PSMA2, PSMA5, PSMA7, PSMB1, PSMB10, PSMB3, PSMB4, PSMB6, PSMB7, PSMB8, PSMB9, PSMC3, PSMC3IP, PSMC5, PSMD13, PSME1, PSMG3, PTCD1, PTGDR, PTMA, PTOV1, PTPA, PTPN13, PTPN2, PTPN22, PTPN7, PTPRM, PTPRO, PTPRS, PUF60, PUM1, PUS7, PVALB, PWWP2A, PYCARD, PYROXD1, QRICH1, QSOX1, R3HDM1, R3HDM4, RAB24, RAB32, RAB3IL1, RABAC1, RABEPK, RABGGTB, RABL6, RAD17, RAI1, RALGAPA1, RANGAP1, RAP1B, RASA3, RASGRP1, RASSF1, RASSF7, RBAK, RBM25, RBM42, RBP7, RBPJ, RBX1, RCN2, RDH11, RECQL5, RELB, RENBP, RETN, RETREG2, RETREG3, REX1BD, RFNG, RFTN1, RFX5, RFXANK, RHBDD2, RHBDD3, RHBDL1, RHEB, RHNO1, RHOC, RHOG, RILP, RIOK1, RIOX2, RNASEH2C, RNF181, RNF214, RNF25, RNF7, RNPEPL1, ROGDI, ROM1, ROMO1, ROPN1L, RORA, RPA3, RPAP3, RPGR, RPH3AL, RPL10, RPL11, RPL13, RPL13A, RPL18A, RPL19, RPL24, RPL29, RPL3, RPL32, RPL36, RPL37A, RPL39, RPLP1, RPLP2, RPP25L, RPP30, RPS12, RPS13, RPS14, RPS15, RPS16, RPS18, RPS19, RPS19BP1, RPS21, RPS24, RPS27A, RPS28, RPS29, RPS3, RPS5, RPS8, RPS9, RPSA, RRAGD, RRP7A, RRP8, RRS1, RSPRY1, RSRC2, RTN1, RTN2, RTN3, RUNDC3A, RUSC2, RUSF1, RWDD2A, RXYLT1, RYK, S100A11, S100A12, S100A4, S100A5, S100A6, S100A8, S100A9, S100P, S1PR1, S1PR3, S1PR4, SAC3D1, SALL2, SAMD3, SAT2, SATB1, SAV1, SAXO6, SBDS, SCAF4, SCAND1, SCART1, SCML1, SCN1B, SCNM1, SCRN2, SDC4, SDF2, SDF2L1, SDHAF2, SDK2, SDR39U1, SDSL, SEC14L3, SEC61B, SEC61G, SECTM1, SEL1L3, SELENBP1, SELENOK, SELENOO, SELENOW, SEMA4C, SERF2, SERGEF, SERINC2, SERPINB1, SERPINB6, SERPINI1, SERTAD1, SETD1A, SETD7, SF3B5, SFMBT2, SFRP2, SFXN4, SFXN5, SGSM3, SH2D1A, SH2D2A, SH3BP1, SH3GLB2, SH3PXD2B, SH3YL1, SHARPIN, SHISA4, SHKBP1, SHLD1, SHLD2, SHPK, SIGIRR, SIGLEC5, SIL1, SIMC1, SIN3A, SIPA1L3, SIRT6, SIVA1, SLAIN1, SLAMF8, SLC10A7, SLC12A9, SLC16A3, SLC19A1, SLC22A4, SLC24A1, SLC25A1, SLC25A10, SLC25A11, SLC25A25, SLC25A26, SLC25A3, SLC25A37, SLC25A39, SLC25A43, SLC26A1, SLC27A5, SLC2A11, SLC2A4RG, SLC2A8, SLC35F2, SLC38A1, SLC38A5, SLC39A3, SLC3A2, SLC41A1, SLC43A1, SLC48A1, SLC49A3, SLC4A1, SLC4A10, SLC51A, SLC5A9, SLC60A2, SLC61A1, SLC66A1, SLC66A2, SLC67A1, SLC68A1, SLC6A8, SLC6A9, SLC75A1, SLFN5, SLPI, SLTM, SMAD7, SMAP1, SMARCA5, SMARCC2, SMARCD3, SMARCE1, SMCR8, SMDT1, SMIM10L1, SMIM24, SMIM26, SMIM35, SMOX, SMPD2, SMUG1, SMURF2, SNAI3, SNED1, SNF8, SNRNP25, SNRNP27, SNRPB, SNRPD2, SNRPE, SNRPN, SNX11, SNX17, SNX24, SNX25, SNX9, SOWAHC, SOX4, SP2, SPACDR, SPATA2L, SPATS2, SPDYE3, SPEF2, SPEN, SPHK1, SPINT1, SPMIP4, SPNS2, SPNS3, SPRED1, SPRN, SQOR, SRA1, SRRM1, SRSF5, SS18L2, SSB, SSNA1, SSR2, SSR4, SSTR3, ST3GAL4, ST6GAL1, ST6GALNAC4, STARD10, STARD3, STK16, STK24, STK32C, STMP1, STOML1, STRADB, STRBP, STX10, STX11, STX5, STXBP1, STXBP2, STYXL1, SUN1, SURF1, SVBP, SWSAP1, SYN2, SYNCRIP, SYNJ2BP, SYTL1, SYTL2, SYVN1, TAF4, TAF5L, TAGAP, TAGLN2, TAL1, TALDO1, TAOK3, TARBP2, TARS1, TARS3, TATDN2, TAX1BP3, TBC1D10C, TBC1D12, TBC1D13, TBC1D31, TBC1D7, TBC1D8, TBC1D9, TBCB, TBKBP1, TBL3, TC2N, TCAP, TCEA2, TCERG1, TCIRG1, TCN1, TCTA, TCTN2, TECR, TEDC1, TENT5C, TEPSIN, TERF1, TESC, TEX264, TFEB, TFF3, TGFBR3, TGM1, THAP12, THAP3, THOC2, THOC6, THOP1, THUMPD2, TIGD1, TIGD3, TIMM13, TIMM17B, TIPE2, TK1, TLCD4, TLDC2, TM7SF2, TMA7, TMBIM4, TMC4, TMCC2, TMED1, TMEM120A, TMEM126A, TMEM131, TMEM141, TMEM147, TMEM160, TMEM161A, TMEM186, TMEM205, TMEM208, TMEM219, TMEM222, TMEM238, TMEM245, TMEM256, TMEM258, TMEM263, TMEM38A, TMEM59, TMEM60, TMEM70, TMEM86B, TMEM91, TMSB4X, TMTC4, TMUB1, TNFRSF10A, TNFRSF10C, TNFRSF18, TNFRSF4, TNIK, TNNC2, TNRC6A, TOB2, TOM1, TOMM7, TOX, TPGS1, TPGS2, TPI1, TPP2, TPR, TPRA1, TPRG1L, TPRKB, TPRN, TRADD, TRAPPC1, TRAPPC2L, TRAPPC3, TRAPPC4, TRAPPC5, TRAPPC6A, TRAT1, TRIB2, TRIM10, TRIM2, TRIM4, TRIM46, TRMT11, TRMT112, TRMT6, TRMU, TRPM2, TRPM4, TRPV2, TSEN2, TSEN34, TSEN54, TSHZ1, TSHZ2, TSPAN17, TSPAN32, TSPAN5, TSPAN9, TSPO, TSPO2, TSPYL2, TSPYL4, TSR3, TSSC4, TSSK4, TST, TSTD1, TSTD2, TTC1, TTC24, TTC38, TTYH2, TUBA4A, TUBB1, TUBB4A, TUBB6, TUBE1, TULP3, TUT1, TUT4, TWF2, TXLNG, TXN, TXNDC17, TXNL4A, TXNRD2, TYMP, TYROBP, TYW1, TYW3, TZMP1, UACA, UBA52, UBAP2L, UBB, UBE2F, UBL5, UBL7, UBTD1, UBXN6, UCK1, UCP2, UFSP1, UNC5A, UNKL, UPF2, UPF3B, UPP1, UPRT, UQCC2, UQCC3, UQCR10, UQCR11, UQCRC1, UQCRH, UQCRQ, URI1, URM1, UROD, UROS, USE1, USP13, USP27X, USP28, USP42, USP47, USP8, USP9Y, UTP20, UTP3, UXT, VAMP5, VAMP8, VASN, VAV2, VEZT, VILL, VKORC1, VMA21, VOPP1, VPS28, VPS33B, VPS36, VPS4A, VPS52, VPS9D1, VSIG1, VSIG2, VWA8, VWCE, WASHC1, WBP11, WDR13, WDR19, WDR3, WDR43, WDR45, WDR45B, WDR46, WDR54, WDR75, WDR83, WNT4, WRAP53, WRNIP1, WWP1, XK, XKR8, XPC, XPOT, YAE1, YEATS4, YIF1A, YIF1B, YIPF1, YIPF4, YTHDC2, ZBED3, ZBTB14, ZBTB2, ZBTB33, ZBTB35, ZBTB48, ZBTB49, ZBTB7A, ZC2HC1A, ZC3H13, ZC3H14, ZC3H18, ZC3H6, ZC3H7B, ZC3H8, ZCCHC8, ZCRB1, ZDHHC11B, ZDHHC12, ZDHHC18, ZFAND1, ZFAND2B, ZFP3, ZFP36, ZFP64, ZFTRAF1, ZFY, ZFYVE27, ZGLP1, ZGRF1, ZMYND10, ZMYND11, ZNF138, ZNF154, ZNF17, ZNF175, ZNF184, ZNF2, ZNF234, ZNF235, ZNF25, ZNF251, ZNF253, ZNF256, ZNF28, ZNF280C, ZNF30, ZNF304, ZNF318, ZNF326, ZNF331, ZNF37A, ZNF395, ZNF408, ZNF41, ZNF418, ZNF428, ZNF43, ZNF441, ZNF449, ZNF45, ZNF468, ZNF510, ZNF524, ZNF525, ZNF532, ZNF550, ZNF551, ZNF555, ZNF567, ZNF576, ZNF577, ZNF581, ZNF585B, ZNF595, ZNF600, ZNF605, ZNF607, ZNF621, ZNF669, ZNF675, ZNF717, ZNF761, ZNF765, ZNF775, ZNF782, ZNF784, ZNF786, ZNF793, ZNF816, ZNF827, ZNF829, ZNF83, ZNF830, ZNF84, ZNF841, ZNF85, ZNF879, ZNG1E, ZNG1F, ZNHIT1, ZNHIT2, ZNHIT6, ZNRD2, ZSCAN21, ZSCAN29, ZSWIM4
